Paper: PMC13500443
Source: Rummagene, which extracts columns of genes from supplementary tables. Genes are given as human symbols even where the study used another organism, and not in the table's order.

Column: v1.xml-Table_1-Target_protein
Genes (7): GSK3B, SKP2, CA2, NR3C2, EPHB4, AURKB, KIT
